Gene lists read by software from the paper's tables and supplementary files (Rummagene). Names were converted to human gene symbols, whatever the organism studied; row order is not kept.

Genes (6): HGF, IL6, KAT2B, SELE, TIMP1, VEGFA
Column: bjc2017206x1.docx-1-Supplementary_Table_2_Association_between_baseline_tumour_burden_and_CAFs_using_Spearman_s_correlation_coefficient_N_343
Caption: Click here for additional data file

Paper: PMC5558688
